Source: Rummagene, which extracts columns of genes from supplementary tables. Genes are given as human symbols even where the study used another organism, and not in the table's order.

Genes (44): EP400, CUX1, PRKN, FAT1, RECQL4, BCL2L11, CARD11, MAP2K4, RBM10, TGFBR1, NOTCH1, CCNQ, SUFU, PTCH1, PTPRT, DTX1, TP53, CIITA, KNSTRN, MTOR, MYCN, TSC2, NSD1, PIK3CA, ARID1A, CRLF2, ATRX, KDM6A, TET2, BIRC3, NOTCH2, MYC, HLA-A, KMT2D, ASXL1, ERBB2, SMAD4, PMS2, CTCF, RAD50, SMO, CTNNB1, OPA1, ERBB4
Column: IANN_57_2516701.nxml-Table_2-List_gene_mutations

Paper: PMC12172076
